Paper: PMC12776193
Gene lists read by software from the paper's tables and supplementary files (Rummagene). Names were converted to human gene symbols, whatever the organism studied; row order is not kept.

Column: tcr-14-12-8616.nxml-Table_2-Target
Genes (6): AKT1, EGFR, PIK3CA, PIK3CB, PIK3CD, PIK3R1
